Source: Rummagene, which extracts columns of genes from supplementary tables. Genes are given as human symbols even where the study used another organism, and not in the table's order.

Genes (10): CXCL14, FGD5, HECTD1, KDM3B, LAMA3, NOTCH3, PLAT, SYNE1, TANC1, ZFYVE26
Column: lupus-13-2-s001.docx-0-Gene

Paper: PMC13504870
